Paper: PMC12716203
Gene lists read by software from the paper's tables and supplementary files (Rummagene). Names were converted to human gene symbols, whatever the organism studied; row order is not kept.

Column: ADHM-14-0.nxml-Table_1-Target
Genes (7): CD34 NT5E PTPRC CD14 FUT4 CD19 THY1

Column: ADHM-14-0.nxml-Table_2-Gene
Genes (10): VEGFA LDHA IL6 CXCL8 RUNX2 CXCR4 MMP9 IL4 IL13 MMP2
